Paper: PMC9768556
Source: Rummagene, which extracts columns of genes from supplementary tables. Genes are given as human symbols even where the study used another organism, and not in the table's order.

Column: Data_Sheet_1.docx-0-AIS_A_4
Caption: lesion (AIS C n = 13, AIS D n = 6). Table 1 and **Supplementary Table 1**  Click here for additional data file
Genes (9): C2 C3 C4A C5 C7 CD1A CD4 LDB1 SLC25A5

Column: Data_Sheet_1.docx-0-AIS_B_4
Caption: lesion (AIS C n = 13, AIS D n = 6). Table 1 and **Supplementary Table 1**  Click here for additional data file
Genes (7): C3 C4A C5 C6 C7 CD4 LDB1

Column: Data_Sheet_1.docx-0-AIS_C_4
Caption: lesion (AIS C n = 13, AIS D n = 6). Table 1 and **Supplementary Table 1**  Click here for additional data file
Genes (9): C2 C3 C4A C5 C6 C7 CD1A CD6 LDB1
